Paper: PMC12105302
Source: Rummagene, which extracts columns of genes from supplementary tables. Genes are given as human symbols even where the study used another organism, and not in the table's order.

Column: CG-26-2-95_SD1.pdf-0-Gene_name
Genes (23): OSM, TREM1, PCSK1, CLEC5A, AQP9, SPINK4, GALNT8, REP15, SPP1, AQP3, FFAR2, FCGR3B, ITLN1, B3GNT6, REG4, GNG4, FPR1, SPACA3, TCN1, PLA2G12B, MUC2, IL1B, LY6G6D

Column: CG-26-2-95_SD1.pdf-1-GPR143
Genes (15): PLCL2, CD163, TFAP2A, HSD11B1, GFPT2, R3HDML, DOCK8, IGSF23, MMP9, IL6, CXCL8, RAMP1, ITGAM, SLC6A4, ALPL

Column: CG-26-2-95_SD1.pdf-4-Unnamed_0
Genes (10): VAV3, SPACA3, QPRT, R3HDML, HYAL1, SLC6A4, ARID3A, PLA2G12B, GNG4, STOX1
